Paper: PMC1534055
Source: Rummagene, which extracts columns of genes from supplementary tables. Genes are given as human symbols even where the study used another organism, and not in the table's order.

Column: 1471-2261-6-13.nxml--Gene
Caption: For sqRT-PCR **1**  Gene-specific oligonucleotides for sqRT-PCR. Primer sets were designed across exon-exon boundaries to avoid amplification of genomic DNA in the cDNA samples that might contain traces of genomic DNA. ALK1 Primers were also used for qRT-PCR analyses (own assay)TLSGADD153IL-8SMAD6COL5A1HEF1TLR4ET-1CARPHPTPηDNAJB1MGSAc-mycALK1GAPDH
Genes (9): DDIT3 TLR4 NEDD9 GAPDH FUS SMAD6 DNAJB1 COL5A1 CXCL1
